Paper: PMC11693546
Gene lists read by software from the paper's tables and supplementary files (Rummagene). Names were converted to human gene symbols, whatever the organism studied; row order is not kept.

Column: CPR-58-e13742-s001.docx-5-Gene
Genes (225): RPL26, IQGAP1, RPS19, RPS18, PCYT1A, SYNCRIP, RAN, RRBP1, MYH9, G3BP2, RPS29, RPS14, RPL3, RPS10, HNRNPC, RBMS1, VARS1, NPM1, SSBP1, HTRA2, RPL9, SRPRA, TUBB, SEC62, SERBP1, MAP4, PCDH15, DIDO1, SHMT2, RPL29, SRP68, ASPH, MAGT1, FKBP11, ACSL1, EIF4G2, EPRS1, ARHGEF2, NONO, RPL19, RBMX, RPS11, HNRNPU, ILK, XRCC6, TMEM214, RPN1, RPS4X, RAB1B, HSPA8, DEK, HNRNPD, H4C1, FARSA, MAPK10, TUBA1C, WDR76, RPL17, RPL13, ABHD12, ABCF2, RPL12, CCDC124, PDLIM7, CAVIN3, RPL24, ATP2B3, RPL8, SLC25A6, HSPB1, RPS3A, SEC61B, CALD1, TRAM1, HMGB2, SFPQ, RPS15, UBA52, EMD, H1-5, HNRNPAB, KRAS, PKM, GAPDH, HADHA, COPA, DARS1, PRSS3, RALB, TMPO, ANXA2, PRPF3, RAB7A, IGF2BP3, RAC1, HMGN2, KLC1, VIM, RPS20, HNRNPA0, SLC25A11, RPL22, H2BC13, RPS25, HMGA1, ATP5F1A, CAVIN1, RPL23, DRG1, TUBB4B, RTCB, KHDRBS1, LMNA, ACSL4, HMGA2, DDX5, SEC61A2, RPL7, RPS24, PCBP1, AHNAK, RPL11, RECQL, HNRNPM, ACTB, NUP153, CKAP4, PEX16, LNPK, PPP1R12A, SLC25A24, TUBB6, RPS3, RPL21, HNRNPUL2, BCL2L14, MTHFD1, IFI16, SLC25A3, EPB41L3, ACTG1, YBX1, CASP14, MYO1D, ATP5PO, EHD4, EEF1A1, DNAJC1, EHD2, MYO1C, MTDH, SART1, HDLBP, RPS6, ELAVL1, RPS17, DCD, PARP1, SH3KBP1, RBM25, FAU, TPM1, FLNA, CPT1A, FAM120A, ACSL3, SURF4, RPS7, GCC1, HNRNPK, RPL23A, SUN2, CNTRL, HNRNPA2B1, UACA, EIF2S1, TUFM, GTF2I, RPL4, RAP1A, EIF2S3B, ATP5F1B, SRP72, PUF60, H1-4, DDX3Y, TCP1, UFL1, PURA, DDOST, PROC, ALYREF, RPL31, NUCLEOLIN, PRRC2A, RPS13, ATAD3A, RHBDF1, PTBP1, CEP170, RPS16, ATP5ME, RPL5, SND1, PRRC2C, KRT6B, CDH15, RALA, HADHB, TNIP2, XRN2, HNRNPA1, HMGB1, RPL32, HSPA5, NDUFS1, LASP1, HP1BP3, RHOA, QARS1, RPS5, EIF4A1, CAPRIN1, ZC3H15, HNRNPA3

Column: CPR-58-e13742-s001.docx-6-protein
Genes (70): CDC7, ARG1, BMPR2, AVP, CDKN1B, CCND1, CREB1, COL3A1, ACVR1C, CDK9, CACNA1C, B4GALT1, BCL9, COMP, APP, ANKRD1, ACVRL1, ARHGEF18, CITED2, CITED1, COL4A4, ADAM17, BARX2, CLEC3B, CCL2, COL4A3, AGT, BAMBI, BMPR1B, ADAM9, CBL, CNTN1, ASCL1, CIDEA, COL4A1, CD34, AXIN1, COL1A2, CCNT1, CD46, ACVR1B, ADAM10, CD36, BMP2, BCL9L, CAV3, BMP7, CCNC, ACVR1, CDKN2B, COL4A2, CRIP1, ATP6AP2, ACVR2A, CD24, COL1A1, ARRB1, AMHR2, CREBBP, BMP4, COL4A5, AMH, BMPR1A, ARRB2, ACVR2B, CAV2, CGN, CDKN1C, CCNT2, CDK8

Column: CPR-58-e13742-s001.docx-6-protein_1
Genes (70): EYA1, FOXP3, FKBP1A, FGF10, EFEMP2, CX3CR1, GDF15, CYP11A1, HDAC9, CRIP2, HEY1, IL13, HMGA1, DUSP22, HYAL2, IGF1, FMOD, EDNRB, E2F5, F11R, HEY2, EP300, CX3CL1, EGR1, E2F1, DTX1, DLX1, GATA2, EREG, FOS, ELN, HSPG2, DLX2, HDAC3, FOXC1, E2F4, DAB2, EID2, FOXO4, DLK1, FERMT2, HSPA5, CTNNB1, E2F3, FURIN, GDF9, FOXH1, ENG, FNTA, HIF1A, FSHB, ELK1, FOXO3, ID1, FHL2, GDF5, GZMB, FOXS1, CUL1, HDAC1, GATA6, FGFR2, HTRA1, HES1, HIPK2, FCER2, GIPC1, GLG1, EPC1, GMDS

Column: CPR-58-e13742-s001.docx-6-protein_2
Genes (70): JUNB, MDK, LIMS1, NOTCH2, MSTN, NEDD4L, MAPK7, MRTFB, NUMB, KAT2B, ONECUT1, LFNG, NKX3-1, NOTCH3, LPXN, KIT, NFATC3, LTBP3, LMOD1, NKX2-5, MEF2C, PARD6A, MTMR4, NOTCH1, ITGB1BP1, KLF10, NFKBIA, MED28, PARP1, ITGAV, IL6ST, MFNG, MYOCD, NFATC4, ITGA8, JAG1, NCOR1, INHBC, PARD3, LTBP1, NLK, MAPK1, NOX4, MEN1, LTBP4, JAG2, LAMA1, NEDD8, KLF5, MAP3K1, ING2, MAPK14, MAML1, MEOX2, MRTFA, MAP3K7, IL2RA, NPNT, MAGEA1, NKX2-1, MEF2A, LEMD3, ITGB1, NCOR2, MYC, NOTCH4, JUN, MECOM, IL17F, NTF3

Column: CPR-58-e13742-s001.docx-6-protein_3
Genes (70): SOX6, SMARCA2, SOX11, PDGFRB, SERPINF2, PTPRK, SOX2, PRDM16, RBL1, SNW1, SMURF1, PRKCZ, SMAD4, SMAD2, PPP1R15A, SNX6, SFRP1, SMAD5, PKN2, PIK3CG, PIK3CB, SMAD1, PPM1A, PTK2, RHOA, SOX5, PPP1CA, SMAD7, PPP1CB, SKIL, SIRT1, RNF111, PIK3CA, PDE2A, PKN1, SMAD9, PSEN1, PRKAB1, PBLD, SMARCA4, PIAS1, PRRX1, SKP1, RBPJ, SERPINE1, PPP1CC, SHH, PRKAA2, PML, PSEN2, PRRX2, SMURF2, SMAD3, SNAI1, PDGFB, PMEPA1, SIX1, PIN1, PITX2, SKI, PDPK1, RPS27A, RCAN1, PIK3CD, PEG10, PTGS2, RBX1, SMAD6, PRKAA1, PDGFA

Column: CPR-58-e13742-s001.docx-6-protein_4
Genes (70): CLU, FBN1, XPO1, NID2, TGFB2, TFDP1, CRIPTO, TGIF2, CTSG, BGN, UBC, SOX9, UBE2D1, MATN2, FBLN1, THBS1, STK16, WNT2, UBR5, TGFB1, SSRP1, TLE2, TCF12, MMP2, WNT5A, WFIKKN2, TGFBR1, TP53, TGFBRAP1, TFDP2, TGFB3, TGFBR2, FN1, TLE1, STAR, TLR3, UCHL5, APCS, WNT4, USP9X, SP1, UBA52, TGIF1, WNT1, ZEB1, WWOX, STRAP, TGFBR3, TGFB1I1, TP63, UBE2M, CALR, WNT7A, STK11, STAT3, USP9Y, TLE4, TLE3, ZFYVE9, XCL1, TRIM33, TBL1X, UBB, DCN, TCF4, WWTR1, UBE2D3, STUB1, WNT7B, SRF

Column: CPR-58-e13742-s001.docx-6-protein_5
Genes (63): FBLN5, APOD, IGFBP7, CTSD, PSAP, PCOLCE, CFP, PKM, COL6A2, AGRN, TGFBI, APOH, TIMP3, COL6A1, HNRNPA1, SOD3, LAMA4, LGALS3, VTN, CMA1, TINAGL1, SERPINB1, LOXL1, EMILIN1, LGALS1, SLPI, TNC, TNXB, LAMA5, DPT, CP, COL12A1, VCAN, LAMC1, DEFA1, HDGF, COL18A1, SERPINF1, MFAP4, COL8A1, COL5A1, PRTN3, LGALS3BP, PCBP1, COL8A2, APOA1, LUM, SPON1, PHB2, COL14A1, ABI3BP, HAPLN1, MGP, AEBP1, PRELP, EFEMP1, APOE, TPSAB1, NID1, COL6A3, CPXM2, SERPINA4, YBX1
